Paper: PMC6481555
Source: Rummagene, which extracts columns of genes from supplementary tables. Genes are given as human symbols even where the study used another organism, and not in the table's order.

Column: emss-82521.nxml--Nearest_Gene
Caption: to violations of the MR assumptions. SNPs in the instrument have been summarized in **Table 1**  SNPs Used to Construct the Instrumental VariablePDZK1GCKRSLC2A9ABCG2RREB1SLC17A1SLC16A9SLC22A11NRXN2INHBCTRIM46INHBBSFMBT1TMEM171VEGFABAZ1BPRKAG2HNF4GA1CFOVOL1ATXN2UBE2Q2IGF1RNFAT5MAFHLFLRRC16AORC4LSTC1BCAS3QRICH2
Genes (31): PDZK1, SLC22A11, CARMIL1, RREB1, TRIM46, A1CF, SFMBT1, BCAS3, UBE2Q2, MAF, SLC17A1, INHBB, ABCG2, HLF, SLC16A9, SLC2A9, ORC4, BAZ1B, GCKR, VEGFA, ATXN2, IGF1R, PRKAG2, HNF4G, STC1, OVOL1, QRICH2, NFAT5, NRXN2, INHBC, TMEM171
